Paper: PMC9129977
Source: Rummagene, which extracts columns of genes from supplementary tables. Genes are given as human symbols even where the study used another organism, and not in the table's order.

Column: ECAM2022-6965308.nxml--Gene_symbol
Caption: and 1(b)). The description and parameters of the 12 pyroptosis-related genes are shown in **Table 1**  The list of of the 12 pyroptosis-related genesCASP3CHMP2ACHMP2BCHMP3CHMP4CCHMP6CHMP7GSDMEHMGB1IL1AIRF2TP63
Genes (12): CASP3, CHMP2A, CHMP2B, CHMP3, CHMP4C, CHMP6, CHMP7, GSDME, HMGB1, IL1A, IRF2, TP63
